Paper: PMC7869973
Gene lists read by software from the paper's tables and supplementary files (Rummagene). Names were converted to human gene symbols, whatever the organism studied; row order is not kept.

Column: nihms-1587026.nxml--Gene_name
Caption: proteins were significantly more abundant in the MGMID samples relative to the other groups (**Table 1**)  Proteins significantly increased in glomeruli of patients with membranous-like glomerulopathy with masked IgG kappa deposits, as shown by mass spectrometryAPCSC7C6IGKV1-33HP1BP3CFHR1
Genes (5): C6 APCS HP1BP3 C7 CFHR1
